Paper: PMC12390427
Gene lists read by software from the paper's tables and supplementary files (Rummagene). Names were converted to human gene symbols, whatever the organism studied; row order is not kept.

Column: toxins-17-00408.nxml-Table_1-Gene
Genes (22): ALKBH5, CBLL1, FMR1, FTO, HNRNPA2B1, HNRNPC, IGF2BP1, IGF2BP2, IGF2BP3, METTL14, METTL3, METTL5, RBM15, RBM15B, VIRMA, WTAP, YTHDC1, YTHDC2, YTHDF1, YTHDF2, YTHDF3, ZC3H13

Column: toxins-17-00408.nxml-Table_2-Protein
Genes (10): CBLL1, HNRNPC, IGF2BP2, IGF2BP3, METTL14, METTL3, RBM15B, VIRMA, YTHDF1, ZC3H13

Column: toxins-17-00408.nxml-Table_3-Gene
Genes (12): ATG3, ATM, ATR, CDKN1A, CHEK1, CHEK2, GAPDH, MAP1LC3A, MTOR, PRKDC, SQSTM1, ZC3H13
